Paper: PMC7035633
Source: Rummagene, which extracts columns of genes from supplementary tables. Genes are given as human symbols even where the study used another organism, and not in the table's order.

Column: 13100_2020_207_MOESM11_ESM.xlsx-TableS5-Unnamed_8
Caption: overlapped coding sequence (CDS), including two AluYb, eight L1HS, and three SVA insertions (Table **S5**)  Additional file 11: Table S5. pMEIs overlapping CDS regions in YRI families
Genes (11): PFKP CEMIP2 RIIAD1 NSMAF SEMA4G ZNF404 PPIL6 STAMBP EVC HSDL2 BBS9
